Source: Rummagene, which extracts columns of genes from supplementary tables. Genes are given as human symbols even where the study used another organism, and not in the table's order.

Genes (32): ADAP2, CD163, CD19, CD3D, CD3E, CD3G, CD84, CEACAM3, CSF3R, FCAR, FCGR3B, FCRL2, FPR3, KLRC2, KLRD1, KLRK1, KYNU, MS4A1, MS4A4A, NCR1, NCR2, PLA2G7, PNOC, RASSF4, S100A12, SH2D1A, SIGLEC5, SPIB, TCL1A, TFEC, TNFRSF17, TRAT1
Column: CNS-28-158.nxml--Immune_Cells
Caption: and several immune checkpoint molecules that had been studied in‐depth, including PD‐1 (PDCD1), PD‐L1 (CD**2**)  Association between GDF15 and immune checkpoint molecules in gliomaGBMp‐valuePDCD1CD274PDCD1LG2CTLA4LAG3HAVCR2IDO1CD40TNFRSF4TNFRSF18ICOS

Genes (11): CD274, CD40, CTLA4, HAVCR2, ICOS, IDO1, LAG3, PDCD1, PDCD1LG2, TNFRSF18, TNFRSF4
Column: CNS-28-158.nxml--Genes

Paper: PMC8673705
